Paper: PMC13719448
Source: Rummagene, which extracts columns of genes from supplementary tables. Genes are given as human symbols even where the study used another organism, and not in the table's order.

Column: v1.xml-TABLE_1-Gene
Genes (5): GAPDH, COL11A1, PITPNC1, PLA2G4A, SPON2
